Paper: PMC11250378
Gene lists read by software from the paper's tables and supplementary files (Rummagene). Names were converted to human gene symbols, whatever the organism studied; row order is not kept.

Column: 41588_2024_1758_MOESM3_ESM.xlsx-Supp_Table_1-Unnamed_5
Genes (22): ACSM1, ADAMTS7, AKAP1, CRY1, DDX52, DNAAF4, DNAJA4, DNASE1L2, GPT2, GZMM, HCK, HDHD3, KBTBD3, LGALS13, LRP10, MMAB, NOTUM, PCMTD1, RASGRP1, SRC, STIM1, TGFB1

Column: 41588_2024_1758_MOESM3_ESM.xlsx-Supp_Table_3-Unnamed_2
Genes (606): ABL1, ABL2, ABRAXAS1, ACKR3, ACTG1, ADHFE1, AFF4, AGO1, AJUBA, AKT1, AKT2, AKT3, ALDH2, ALK, AMER1, ANKRD11, APC, APLNR, AR, ARAF, ARHGAP35, ARHGEF28, ARID1A, ARID1B, ARID2, ARID3A, ARID3B, ARID4A, ARID4B, ARID5B, ASXL1, ATF1, ATM, ATP1A1, ATP2B4, ATP6V1B2, ATR, ATRIP, ATRX, ATXN2, ATXN7, AURKA, AXIN1, AXIN2, AXL, B2M, BAALC, BACH2, BAP1, BARD1, BBC3, BCL10, BCL11B, BCL2, BCL2L11, BCL3, BCL6, BCL9, BCOR, BCORL1, BCR, BLM, BMPR1A, BRAF, BRCA1, BRCA2, BRD3, BRD4, BRIP1, BRSK1, BTG1, BTG2, BTK, CALR, CARD11, CBFB, CBL, CCNB3, CCND1, CCND2, CCND3, CCNE1, CD274, CD276, CD28, CD58, CD79A, CD79B, CDC42, CDC73, CDH1, CDK12, CDK4, CDK6, CDK8, CDKN1A, CDKN1B, CDKN2A, CDKN2B, CDKN2C, CEBPA, CHEK1, CHEK2, CHTF8, CIC, CIITA, CMTR2, COP1, CRBN, CREB1, CREBBP, CRKL, CSF3R, CTCF, CTLA4, CTNNB1, CTR9, CUL3, CUX1, CXCR4, CYLD, CYP19A1, CYSLTR2, DAXX, DCUN1D1, DDR2, DDX3X, DDX4, DDX41, DEK, DICER1, DIS3, DNMT1, DNMT3A, DNMT3B, DOT1L, DTX1, DUSP22, DUSP4, E2F3, ECSIT, ECT2L, EED, EGFL7, EGFR, EGR1, EIF2B1, EIF4A2, EIF4E, ELF3, EP300, EP400, EPCAM, EPHA3, EPHA7, EPHB1, EPOR, ERBB2, ERBB3, ERBB4, ERCC2, ERCC4, ERCC5, ERF, ERG, ERRFI1, ESCO2, ESR1, ETAA1, ETNK2, ETV1, ETV4, ETV5, ETV6, EWSR1, EXT1, EZH1, EZH2, FANCA, FANCC, FANCD2, FANCL, FAS, FAT1, FBXO11, FBXW7, FES, FGF19, FGF3, FGF4, FGFR1, FGFR2, FGFR3, FGFR4, FH, FLCN, FLI1, FLT1, FLT3, FLT4, FMOD, FOXA1, FOXF1, FOXL2, FOXO1, FOXP1, FUBP1, FURIN, FUS, FYN, FZR1, GAB1, GAB2, GATA2, GATA3, GLI1, GNA11, GNA12, GNA13, GNAQ, GNAS, GNB1, GOLT1A, GREM1, GRIN2A, GSK3B, GTF2I, H1-3, H1-4, H1-5, H2AC17, H3-3A, HDAC1, HDAC4, HDAC7, HGF, HIF1A, HLA-A, HLA-B, HLA-C, HMGA1, HMGA2, HNF1A, HOXB13, HRAS, HSD17B2, HTATIP2, ICOSLG, ID1, ID3, IDH1, IDH2, IFNGR1, IGF1, IGF1R, IKBKE, IKZF3, IL3, IL6ST, IL7R, INHA, INHBA, INPP4B, INPPL1, INSR, INTS6, IRF4, IRF8, IRS1, IRS2, JAK1, JAK2, JAK3, JARID2, JUN, KAT7, KDM5A, KDM5C, KDM6A, KDR, KEAP1, KISS1, KIT, KLF2, KLF3, KLF4, KLF5, KMT2A, KMT2B, KMT2C, KMT2D, KRAS, KSR2, LATS1, LATS2, LAX1, LCK, LGR5, LMO1, LMO2, LRP1B, LRP5, LRP6, LTB, LTK, LYN, LZTR1, MAD2L2, MAFB, MAP2K1, MAP2K2, MAP2K4, MAP3K1, MAP3K13, MAP4K4, MAPK1, MAPK3, MAX, MBD4, MBD6, MCL1, MDM2, MDM4, MECOM, MED12, MEF2B, MEF2C, MEF2D, MEN1, MERTK, MET, MGA, MGAM, MIDEAS, MITF, MKI67, MLH1, MLLT10, MLLT3, MOB3B, MPL, MRE11, MSH2, MSH3, MSH6, MSI1, MSI2, MST1, MST1R, MTAP, MTOR, MUTYH, MYBL1, MYC, MYCL, MYCN, MYD88, MYH11, MYOD1, NADK, NBN, NCOA3, NCOR1, NCSTN, NF1, NF2, NFE2, NFKBIA, NKX2-1, NKX3-1, NOTCH1, NOTCH2, NOTCH3, NOTCH4, NR4A3, NRAS, NRG1, NSD1, NSD2, NT5C2, NTHL1, NTRK1, NTRK2, NTRK3, NUF2, NUP214, NUP98, OPTC, PAK1, PAK5, PALB2, PARP1, PAX5, PAX8, PBRM1, PDCD1, PDCD1LG2, PDGFB, PDGFRA, PDGFRB, PDS5B, PGR, PHF19, PHF6, PHOX2B, PIGA, PIK3C2B, PIK3CA, PIK3CB, PIK3CD, PIK3CG, PIK3R1, PIK3R2, PIK3R3, PLCG1, PLCG2, PLEKHA6, PMAIP1, PMS2, POLD1, POLE, POT1, PPARG, PPM1D, PPP1R15B, PPP2R1A, PPP2R2A, PPP6C, PRDM1, PRELP, PRKACA, PRKCI, PRKN, PRPF8, PSMB2, PTCH1, PTEN, PTPN1, PTPN11, PTPN2, PTPRD, PTPRS, PTPRT, RAB35, RAC1, RAC2, RAD17, RAD21, RAD50, RAD51, RAD51B, RAD51C, RAD51D, RAF1, RASA1, RB1, RBM10, RBM15, RECQL, REL, REN, REST, RET, REV3L, RHEB, RHOA, RICTOR, RIT1, RNASEH2A, RNASEH2B, RNF43, ROBO1, ROS1, RPS6KA4, RPS6KB2, RPTOR, RRAGC, RRAS, RRAS2, RTEL1, RUNX1, RUNX1T1, SAMHD1, SCG5, SDHA, SDHAF2, SDHB, SDHC, SDHD, SERPINB3, SESN1, SESN2, SESN3, SET, SETBP1, SETD1A, SETD2, SETDB1, SETDB2, SF3B1, SFRP1, SFRP2, SGK1, SH2B3, SH2D1A, SHOC2, SHQ1, SLFN11, SLX4, SMAD2, SMAD3, SMAD4, SMARCA2, SMARCA4, SMARCB1, SMARCE1, SMC1A, SMC3, SMG1, SMO, SMYD3, SNRPE, SOCS1, SOCS3, SOS1, SOX13, SOX17, SOX2, SOX9, SP140, SPEN, SPOP, SPRED1, SPRTN, SQSTM1, SRC, SS18, STAG1, STAG2, STAT3, STAT5A, STAT5B, STAT6, STK11, SUFU, SUZ12, SYK, TAL1, TBL1XR1, TBX3, TCF3, TCF7L2, TCL1A, TCL1B, TENT5C, TERT, TET1, TET2, TET3, TFE3, TGFBR1, TGFBR2, TLX1, TLX3, TMEM127, TNFAIP3, TNFRSF14, TOP1, TP53, TP53BP1, TP63, TRAF3, TRAF5, TRIM27, TRIP13, TSC1, TSC2, TSHR, TYK2, U2AF1, UBE2A, UBR5, USP8, VAV1, VAV2, VEGFA, VHL, WHR1, WIF1, WT1, WWP1, WWTR1, XBP1, XIAP, XPO1, XRCC2, YAP1, YES1, YY1, ZBTB20, ZC3H11A, ZFHX3, ZFP36L1, ZFP36L2, ZNF750, ZNRF3

Column: 41588_2024_1758_MOESM3_ESM.xlsx-Supp_Table_7-Unnamed_1
Genes (93): AAK1, ACP1, ACTR2, ADAM17, ADCY3, AFTPH, ALK, ALLC, ARHGAP25, ATL2, ATOH8, B3GNT2, BCL2, BIRC6, C1D, CAMKMT, CCDC88A, CIB4, CIMIP2C, CIMIP6, DOK1, DPYSL5, DRC1, DTNB, EFEMP1, EHBP1, ELOA2, EML6, EPAS1, EXOC6B, FABP1, FBXO11, FECH, FOSL2, GEMIN6, GRP, KCMF1, KCNF1, KCNS3, KDSR, KHK, KIDINS220, LAPTM4A, LBX2, LDAH, LOXL3, LRATD1, LRPPRC, LRRTM4, MAPRE2, MBOAT2, ME2, MOB1A, MRPL35, MRPL53, NAGK, NFATC1, NLRC4, NTSR2, OTX1, PAIP2B, PCGF1, PEX13, PHLPP1, PKDCC, PNPT1, POLE4, PPP4R3B, PRKCE, PTCD3, RAB1A, RBFA, REEP1, RETSAT, RNF103, RTTN, SKA1, SLC4A5, SOX11, SPMIP9, SS18, STAMBP, SUPT7L, TIMCC, TLX2, TRABD2A, USP39, VAX2, VPS54, WDR54, XPO1, ZNF512, ZNF638

Column: 41588_2024_1758_MOESM3_ESM.xlsx-Supp_Table_8-Unnamed_1
Genes (86): AAK1, ACTR2, ADAM17, ADCY3, AFTPH, ALK, ARHGAP25, ATL2, B3GNT2, BABAM2, BCL2, BIRC6, C1D, CAMKMT, CAPN14, CCDC88A, CNRIP1, DGUOK, DOK1, DQX1, EHBP1, EPAS1, EXOC6B, FBXO11, FECH, FSHR, GEMIN6, GMCL1, HK2, IMMT, INO80B, KCMF1, KDSR, KIDINS220, KRCC1, LOXL3, LRATD1, LRPPRC, LRRTM4, M1AP, MAPRE2, MBOAT2, MRPL19, MRPL35, MRPL53, NAGK, NCOA1, NDUFAF7, NFATC1, NLRC4, NTSR2, PAIP2B, PCGF1, PEX13, PHLPP1, PNPT1, PPP1R21, PPP4R3B, PRKCE, PTCD3, RAB1A, RBFA, REEP1, RETSAT, RTTN, SLC4A5, SMYD1, SMYD5, SOX11, SPMIP9, SPR, SPRED2, SRSF7, SS18, STAMBP, SUCLG1, SUPT7L, THNSL2, THUMPD2, TP53I3, TRABD2A, VAMP5, VPS54, XPO1, ZNF512, ZNF638

Column: 41588_2024_1758_MOESM4_ESM.csv--Unnamed_0
Genes (17): BMPR1A, BRCA2, BTG2, CCND2, CDKN2A, CDKN2B, CDKN2C, JAK2, KRAS, MDM2, MDM4, PDGFB, PTPN2, PTPRD, SETBP1, SMARCA2, TP53

Column: 41588_2024_1758_MOESM5_ESM.csv--Unnamed_0
Genes (20): ATP2B4, DSTYK, ETNK2, FMOD, GOLT1A, KISS1, LAX1, LRRN2, OPTC, PIK3C2B, PLEKHA6, PPP1R15B, PRELP, RBBP5, REN, SNRPE, SOX13, TMCC2, TMEM81, ZC3H11A
